Paper: PMC11852670 (part 1 of 2)
Gene lists read by software from the paper's tables and supplementary files (Rummagene). Names were converted to human gene symbols, whatever the organism studied; row order is not kept.

Column: mmc3.xls-miR323_vs_miRCTRL_sign-name
Genes (384): LIN9, IFIT3, DENND5B, SLC7A11, ZNF367, SMIM43, ELN, FAM20B, TTK, SLC17A5, MET, RAD54B, ANLN, PRR11, DPYSL3, IPMK, C17orf58, C1orf52, SKAP2, ATP11A, NDC1, VSNL1, CDT1, ELL2, BTG2, SPC24, FBXO5, CHAF1A, MYBL2, GINS2, TROAP, PTPRN, GTSE1, PTBP3, BLOC1S5, KCTD20, MX1, TINAGL1, IL1RN, RASA2, HDHD2, CCNE2, PI4K2A, IL27RA, ZNF521, PCSK5, NRXN3, B4GALT6, PDGFD, IRGQ, ZWINT, GMNN, ASF1B, PCYOX1, MRPS35, ORC6, DDX21, CCL26, MMS22L, CCNB2, CENPH, SUV39H1, HK2, LIF, EPHA2, RASSF5, ACADSB, CLDN14, G3BP2, C1D, GNA15, LRP8, CIP2A, HERC6, AURKA, CASP3, EMP2, LBR, CDKN3, LRP12, OAS2, SLC12A8, NSD2, GALNT4, PRC1, HMGB2, DSN1, CENPK, FNDC1, PLK1, NCAPG2, SLC44A1, MMP11, LIFR, RBL1, NCAPG, OIP5, HTRA1, CCNF, FANCD2, CENPW, CCDC85A, MCM3, UBASH3B, SGO2, FOXM1, PAQR4, LPGAT1, CCNA2, IRF7, DDX11, ARFIP1, NDRG4, GPRIN1, TXNDC5, DEPDC1B, CHST14, POC1A, FAM43A, UBE2T, GPAM, AURKB, SLC23A2, GINS4, KIFC1, TIMP3, NOTCH2, TCF19, OAS1, TMEM171, SPAG5, CDCA8, ITGB3BP, GJA1, SLC16A6, NDC80, CENPM, CENPU, SLC2A12, NUSAP1, KNL1, RAD54L, FMR1, GLYR1, SLC1A3, STIL, SLC40A1, ADGRD1, ISG15, ACSL5, CHTF18, WARS1, FZD4, KIF23, ARHGAP11B, C2orf69, TPX2, CAVIN2, TMBIM1, TOP2A, HELLS, FERMT2, NCAPH, KIF15, FAM111B, STX2, RFLNB, MAD2L1, TRAFD1, COL7A1, RRAS2, RIGI, CDCA5, COMMD8, SLC4A7, NDUFB5, CNOT6, SRGAP1, CALB2, UHRF1, SLCO2B1, MKI67, CMPK2, BORA, KIF18B, PBK, BTBD3, TTYH3, GBP4, DOK4, KIF14, CDH10, RNASEH2A, BARD1, ATP6V1A, MCM2, FNDC3A, MYBL1, DIAPH3, PLK4, CENPA, RAD51AP1, KIF18A, DHFR, MTFR2, HJURP, RILP, CRLF3, KIF20A, TXNRD1, ITGA6, TNFSF18, TAF9B, WDR76, BAALC, IFIT1, RMI1, HMMR, TACC3, GINS1, CLSPN, SLC7A8, RTP4, SHCBP1, MX2, FANCI, ST6GAL1, MAPK8, MPP4, DTL, CKAP2L, C18orf54, BUB1B, NEIL3, EXO1, HIPK3, GXYLT1, MTMR2, PRSS35, WDHD1, FIGNL1, MNAT1, CCNB1, CACUL1, MND1, TLR3, TRIP13, EME1, SGO1, PSRC1, EZH2, PIGK, CENPF, CHML, RTKN2, PRRX2, SKA3, SACK1D, KCNE4, CARNMT1, ABCA7, RFC3, TRAIP, CDC6, ATAD1, UBE2C, ADIPOR1, NUF2, PSMC3IP, CDC25A, LDB2, FDXR, PHLPP2, SULT1A4, ANGPTL4, MCM5, PCSK9, MICU3, CDC20, IQGAP3, PLAT, TRIM59, CENPE, KIF4A, SULT1E1, GPRC5B, CCND2, ARHGAP11A, ESPL1, MELK, NARS2, CDCA3, CDC25C, WDR62, ASPM, DDIT4L, MCM4, ZBTB18, SKA1, EPS8L2, OXCT1, EDNRA, FGF16, STARD10, GPRC5A, ATAD2, FEN1, YPEL5, AGO4, CDCA2, SDHC, RPL39L, RAD51, KIF11, AP1S3, MEST, THBD, CHIC1, PPL, PLAU, LMNB1, PKMYT1, PTAR1, ESCO2, CCDC69, EFCAB14, DDIAS, RNGTT, CRLS1, TK1, E2F1, CCL11, ISYNA1, HSDL1, DMD, TMEM87B, RASD1, RARB, PIK3CB, JUP, DEPDC1, CCSAP, SPC25, DPY19L3, BRCA1, KRT18, CENPI, SCML1, BIRC5, CARD16, MALL, TNFSF4, B3GLCT, PPT2, KIF20B, NEK2, KRAS, EIF4G2, RRM2, CDK1, STMN1, TM7SF2, RAPGEF5, RGS5, FANCA, KIF2C, TMPO, TSPAN8, MZT1, MBP, KLF11, IL36RN, DNAI3, NCEH1, MCM8, DLGAP5, NIPAL1, IFIH1, MCM7, CEP55, CKAP2, CIT, BUB1, CDC45

Column: mmc3.xls-miR449_vs_miRCTRL_sign-name
Genes (967): WDR62, LTBR, KNL1, TTC12, RRM2, ARHGAP11A, NDRG4, TEDC2, CKS1B, CCDC13, E2F1, SLC38A5, PPP1R14B, HMGB2, NOTCH3, CREB3L1, BUB1B, PYROXD2, NSA2, PARP9, FOSL1, CLSPN, HMOX1, IRF9, HMMR, SLC35A4, NCAPD3, LIAT1, MAP3K3, FKBP1B, TNFRSF11B, STRAP, EFHD2, GDPD5, RNPEPL1, ZWINT, MTMR9, PBK, NECTIN1, RAD51, SEMA4F, GCLM, ATP1B3, CDCA3, CDK6, ZYX, CHTF18, PFKFB2, SYNE3, RARRES1, HAS3, CCNB2, CNTNAP3B, STAT2, CEMIP, RECQL4, PCLAF, IFNE, FANCI, SERPINB2, RTL8B, CORO1C, STAT1, RAB3B, SQOR, RPL39L, IFI27, CAV1, HAS2, ECT2, TTK, ZDHHC18, PKMYT1, STAT5A, PEF1, EXO1, STMN1, VEGFC, AMOT, MYH9, FOXN2, PCSK7, BMP2, CENPE, PACS1, CDK2, AKR1B10, ARHGAP1, CHAF1A, SLC35G2, UHRF1, ADAM12, SLC37A3, DHRS13, PIP4K2A, S100A16, CYREN, PCDH1, CCDC157, ENKUR, CMPK2, DENND6B, ORC6, FAM110B, NUMBL, DNAI4, LRRC40, CCL11, TAX1BP3, TTC7B, TTL, THBD, KRT15, FOXC2, SBDS, SLC6A8, ISG15, JADE2, FGFRL1, CCDC80, GPSM2, HJURP, CDKN3, PRR11, PAK4, TMEM200A, MSANTD3-TMEFF1, ERCC5, OAS1, TDO2, UBE2T, CERS5, KIFC1, NEK11, SLC43A1, ROPN1L, CEP85, SLC18B1, ADAMTSL1, TES, SLC12A8, CD200, B3GALT4, CD68, BCL6B, DOCK6, IQCJ-SCHIP1, DNAAF19, NCAPG2, SAMTOR, PSTPIP2, CENPI, F2RL2, SPATA6, CASP1, KIF26B, TCF19, CCDC18, GSTM4, ADGRD1, TRMT10A, DNAH7, RNF144B, HBEGF, CKS2, CENPK, LIMK2, PARPBP, ARNT2, MEX3C, TMEM17, RTKN2, NDRG1, CASP10, TXNRD1, ATG9A, H2AX, TROAP, MNAT1, KLHL24, TSNAXIP1, DNAAF4, POLR2J2, ASPM, PLAGL1, MMS22L, KIF23, MX1, TSEN15, SRM, GNAI2, MET, TREX1, CFAP263, CTDSPL, FRMD3, DNMBP, ADISSP, CCNJL, C2CD2, CALCOCO2, CFAP184, PAQR4, CCN5, LMNB1, RBM47, MRAP2, LRRC73, LCA5L, FAM217B, C7orf25, CDK4, GLIS2, MORN2, RAD51AP1, ATAD1, GRN, MGLL, TENM4, SLC45A3, SRGAP3, WDR31, CDC45, LITAF, RASSF9, ACADSB, KIF14, SCMH1, MYRIP, HAGHL, DEPDC1B, CFAP69, CCDC40, LRP3, GLRX5, SPC25, KYNU, ZNF367, MTHFD2, RSAD2, SLC25A39, DNAAF8, CPAP, AKR1C3, NRIP3, NCAPG, C6orf89, LRRC8A, TRIB3, LPGAT1, PSMC3IP, TICAM2, SULT1A1, SALL2, CDKN2C, PPP2R3A, TSPAN13, PTMS, HTRA1, GPC1, KBTBD8, H3C6, IFIT2, ANLN, RNASEH2A, ABCD1, IQGAP3, RASSF2, TMEM144, RPP25L, WNT2, MAP3K8, PLK1, TMEM231, TRPA1, DNAL1, GAP43, ZNF487, MEGF8, TMEM250, POU3F3, PHGDH, BBS12, NDUFB5, SPEF1, ADK, MOK, STX1A, SEMA7A, CSPG4, SVIP, MYBL2, EFNB1, CCIN, SKA3, PIMREG, NUF2, OXSR1, ARHGAP11B, GLB1L, G0S2, SFXN2, EGR3, CEP55, CDIP1, PTGIS, KIF20B, KIF27, UBE2L6, ARHGAP6, WDR19, KLHDC3, PACRGL, CYB5B, ZNF429, MYBL1, KIF18B, NAV1, KIF15, FURIN, SIM2, PKP4, GINS1, ACTG1, PIERCE1, PODXL, SYNPO, AKR1C1, PTTG1, PHF19, SPATA13, CFAP300, SURF4, UROS, ZNF93, RAC2, TBC1D13, IFIT1, FBXO5, MAN2A2, MND1, MAP9, KIF20A, PLOD1, PLEKHG5, CIP2A, CHRAC1, HAUS8, SYT1, H2AC19, SKA1, PXDC1, FAM167A, DZANK1, DYNC2H1, BARD1, RPAP1, SIDT2, RFC3, FAM171A1, AURKA, MYADM, C6orf132, CYP1B1, NAA60, ZNF185, BABAM1, PIR, ITGA6, RASA2, CENPW, TRIM23, TMED7-TICAM2, NUSAP1, SACK1D, CMKLR2, POFUT1, MCM5, ZDHHC16, SLC12A7, SLC48A1, GAL3ST4, EVI5L, DIAPH1, GLYATL2, RTP4, B3GLCT, CORO2B, FER1L6, VCL, PMF1, RARB, PSENEN, HSPBAP1, TCTN2, MMS19, DNAI3, PLD1, DRC3, CXCL5, FIRRM, NR4A1, RACGAP1, IL4I1, TLN1, VSNL1, NKIRAS2, NTNG2, FICD, CDCA5, ZWILCH, RTL8A, C18orf54, HSPA13, ABCA9, SPDL1, SGO1, ADAM19, SKI, SGO2, SMOX, MARCKSL1, TIPE3, CCNE2, IGF2BP3, GPR39, ST6GAL1, CHST6, LRRC27, ERGIC1, LACTB2, SLC9A9, EFEMP2, PSD4, FAM187A, PRC1, GSTA4, STAT4, MAMLD1, SSTR1, SOX17, AXL, SMPD1, INF2, OAF, ACOT1, DPYSL3, NIBAN1, ARSJ, CHST14, TOX2, ADCY4, CENPH, PEX11A, CHML, ITGB3, POLE, ANK3, MXD3, GALNT7, CCDC89, TPCN1, RABL2A, OSGIN1, SAXO2, IFIH1, GTSE1, NCAPD2, R3HDM1, ABCC3, NPHP1, DBF4B, MYEF2, GREM1, SLC30A6, IFT22, LRRC15, MICAL2, ENTPD7, IRF7, SYNE2, FAXDC2, GLTP, CCDC74B, GOLIM4, GPR4, BAALC, TGFBR2, DDX11, CENPO, IFT70A, MAP2K1, CTTNBP2NL, SRPRA, TMSB10, ANPEP, KLF2, IFT74, KNSTRN, NAGPA, TYMS, FOXM1, MYCT1, PLEK2, RGS20, XBP1, VAMP2, SLC39A8, SFT2D1, TCP11L2, RDH11, PLAAT4, CCL20, ACSL5, APOBEC3F, DAB2IP, PDE2A, S1PR3, NDC1, XRCC3, GRAMD1B, KIF2C, PRSS3, CNTN1, FSCN1, RPIA, RECK, RRAS, CDCA8, OLFML1, MAMDC2, BCL2L12, MORN1, GINS3, MROH6, SHKBP1, OBSL1, CCDC122, SMIM43, JPT1, CCNYL1, SDC3, PLEKHA1, CCL7, MX2, ANKRD52, DTYMK, SLC4A7, EME1, TUBA1B, IFT81, BMP4, LRR1, ENPP1, C20orf96, DIRAS3, SECTM1, SCUBE3, GORASP2, PHTF1, C11orf24, FEM1A, SPAG5, ZNF358, VPS4A, TXNRD3, CD93, SPOCD1, LRRC46, TAGLN, CSF2, ASNS, CCDC191, FBXO36, DPCD, DNAAF11, IFT88, TSGA10, DYNC2LI1, OSBPL10, TLR3, LIN9, ANKRD42, BATF3, HELLS, RHBDF1, B4GALT2, AKR1C2, INTU, FAM227A, ABRACL, DDX60, CTXN1, NCAPH, MAP1S, PDE8A, GABBR2, ETS2, PPL, MPV17L2, SLC40A1, RTL8C, RGMB, ECM2, STK39, ITGA5, FANCA, STARD8, PIK3IP1, KSR1, WDR76, FAM111B, CTDSP1, ARSB, PTGES, CFAP119, TASP1, ECE1, SLC27A4, GBP4, PCDHGC5, WDR90, MKI67, CFAP251, NRGN, TRIM22, CCNA2, IFI6, CDCA2, MAGT1, DIPK1A, CRABP2, DCP2, AURKB, ETV7, ARAF, CCDC74A, FN3K, ST3GAL6, RIPOR3, ATP13A2, FBXW9, HEXIM2, XAF1, SLC15A3, ADM2, SLC1A4, OIP5, ZDHHC8, APOBEC3B, PLAU, DCHS1, SNX15, PLK4, CKAP2, SH3PXD2A, S1PR2, SHCBP1, SLC7A8, ADAMTS4, ACKR4, SLC39A1, CAP1, CRIP2, TMEM201, ASF1B, HMGN4, CBX7, FOXN3, RTN4, RABL2B, DUSP22, PIK3R2, KIF11, NDP, MAD2L1, CTSO, NEIL3, HEY1, SPACA9, OSCP1, RHOJ, MTA2, TRAIP, TK1, TMEM38B, TNIP3, SDHAF4, ARHGDIB, WSB2, CMKLR1, LMAN2L, STING1, MSN, DTL, ESPL1, OMA1, GINS4, BTBD19, FANCG, IFITM1, ABTB3, EZH2, CCDC146, NSF, SGPP1, MCM2, MCFD2, FLOT2, SYT7, FANCD2, RSPO3, FAR2, UNC93B1, RARG, ST3GAL3, TDP2, ITGA11, VPS37B, DTWD1, ADORA2B, CASP2, PSMD5, TACC3, CFL1, CPED1, ALCAM, SLC2A12, KIF22, CCDC136, NOTCH1, MCRIP1, CDC25C, GMNN, MCM7, CDC25A, TMEM35B, TNFAIP6, NDC80, TUBA1C, MALL, SZRD1, IDO1, MELK, SPATA17, DDIAS, VAMP1, HSD17B14, CYB5D1, GAREM2, SUV39H1, SERTAD4, CCNB1, PPP1R11, KCNK2, KIF9, HERC6, RUSF1, FAM120AOS, EFCAB12, KIF4A, GTF2E1, PDCD1LG2, TIMP3, SLC29A1, IFT43, SLC8A1, F2RL1, PYCR1, LMAN1, LDHA, C1D, IFT38, NDST1, XYLT1, RENBP, MBP, IQCK, TCF7L1, TMED8, PPP1R13L, KLF6, BIRC5, AP1M1, ESCO2, CDH6, EPHB1, CYB5R2, HSD11B1, TNFSF10, MCM3, VWA5A, CYP4V2, RNF182, CIT, SCD5, INCENP, MYO1C, MIER2, GINS2, OSR2, EFCAB7, POLE2, BBOF1, EFHC1, SCRN2, TRIM59, DIAPH3, PVR, RPUSD2, PPIL6, TSKU, ROBO4, MAP3K11, TPX2, CENPU, CD151, CCDC24, RASSF5, KNTC1, CABLES2, SPA17, GPX3, GALNT1, MMRN2, TYSND1, ANKRD46, ELK3, SH3GL1, IFIT3, UBE2S, FANK1, SLC44A2, LRRN4CL, IMPDH1, YKT6, PHACTR1, ZBTB47, ATP2B4, ARMC2, CDT1, RPS12, PSRC1, CFB, EIF3H, PEG10, SULT1A4, FAM86B1, ABCA1, CACUL1, CDC6, NARS2, FERMT1, RAD54B, KCNG1, RFC5, SLC23A2, SDC1, ARMC9, PYCARD, ULBP2, ERG, PEA15, ZSCAN31, BUB1, PALLD, CENPA, DEPP1, IFT56, CENPF, BST2, RBL1, MTFR2, CENPM, KIF18A, B4GALT6, NSD2, HDAC1, ANKRD16, FEN1, LBHD1, DCN, SAMD15, NACC1, IFI44, ITGA10, NRM, PLSCR1, HSBP1L1, IL7R, EHD3, POC1A, MBD3, ARPC5, TUBB, MAF1, DNALI1, GASK1B, SLC7A11, AMMECR1, TRIP13, EPHX1, MCM8, ADAMTS15, TEX9, NRN1, TMUB1, NETO2, SERPIND1, TESK1, MRPS35, STIL, CCNF, IGFBP3, UBXN11, HSPB6, TMEM184B, LMLN, JAG1, SENP1, DHX58, DRC9, CCND1, KCND2, FABP5, DEPDC1, RAD54L, ATP6V1A, SLCO2B1, NOTCH2, IFRD2, SNX12, TNFSF13B, TMEM109, MAPK13, PTGR1, TOP2A, CKAP2L, ZMYND10, IQCH, FBXO6, CDC20, FGD1, CUEDC1, LAMC2, KCNE4, TGFBI, TMEM67, NT5DC1, SPC24, SORBS1, PIH1D2, ATOSB, KIAA0825, ZDHHC12, RSPH3, RUNX1T1, SERPINA9, ZNF610, PABIR2, SESN3, CCDC150, NME5, DYNLT2B, B9D1, CCDC170, OAS2

Column: mmc3.xls-miR491_vs_miRCTRL_sign-name
Genes (613): CENPE, FRRS1, TYMS, SPOPL, ESCO2, SACK1D, TMEM171, CENPL, IGFN1, MELK, TYMP, MXD3, HMMR, ERCC4, HAS3, CCNE2, SLC9B2, CENPO, FKBP5, ANO6, CDH5, FANCD2, KCTD15, HHIP, NSD2, ATG4A, GBP3, DPYD, DDX21, DCHS1, CTSC, F2RL1, TMEM128, RAB38, NCAPD3, BEX4, FOXM1, NDC80, NARS2, AREG, LRRC27, DEPDC1, YY2, TEK, PRKAA1, ACSF2, CCDC85A, BCL2A1, HIGD1A, CDCA5, FAM111B, FBXO5, KIF26B, NT5E, ZNF714, PTGES, RRM2, NR4A3, ADAMTS4, ARHGDIB, MAPK11, NRGN, CHTF18, COX15, PLEKHA1, CITED4, ATP2B4, FAM204A, MORN2, RNASEH2A, ATP13A3, JAZF1, PFDN4, TRAIP, CXCR4, HGF, TMEM67, UNC13A, CSF3, SERPINB2, MASTL, MND1, KIF20B, KIF14, RFC3, NEIL3, NIBAN1, TMEM100, PIF1, TFAP2A, KIF11, PYCARD, LRRCC1, MMP12, TM7SF3, POC1A, EFCAB12, CAPN2, RAD51, BARD1, CXCL5, ARHGAP11B, PLCL1, TEX9, DNAH7, GLDN, CENPH, IL33, MAP3K8, SLC35A1, PKMYT1, SPC25, WDR62, MAMDC2, PSMC3IP, NCAPG, EEA1, PIERCE1, IGF2BP3, TAF1A, CHMP3, TYSND1, LIMD2, SLC2A3, CPPED1, GTSE1, RAD54B, CDKN2C, PCGF5, CD46, AMMECR1, KIF4A, CENPQ, COMMD8, RPL39L, PILRA, DENND1B, MOB1B, GXYLT1, KYNU, FEN1, ASPM, ISYNA1, MYBL2, ALCAM, CCL2, CEP55, SNRNP200, CDK1, FAM234B, FAR1, HMOX1, TWF1, MNAT1, MSRB3, KIF18B, ARHGAP35, FABP3, RASA4, ABHD11, LTBP2, EFCAB14, POU3F3, HIRIP3, PGGHG, RAB36, NR1D2, TRAK2, SKA1, CFAP69, DCAF4, FAM227A, SGPP1, WDR76, PAQR3, TCF19, IPO8, IBSP, POGLUT3, CCDC8, KIAA1614, TROAP, CCNB2, EIF5A2, LMNB1, TNFRSF10D, MYBL1, CDC6, TMEM184B, VAMP1, STAT4, FOS, TTK, GMNN, DRC3, GINS4, RAD54L, PCLAF, TAC1, CXCL2, MEGF9, NEMP1, INCENP, ULK2, MCM5, PDCD1LG2, FOXC2, CDC25C, KLF11, RRAS2, TTF2, DPYSL3, CDCA3, TLNRD1, DEPDC1B, POLA1, SPC24, PRRX2, RAB22A, GPR137B, ARL6IP1, POLE, MIS18A, BRI3BP, ABCA3, DNM1, BCL2L2-PABPN1, CCL8, CCDC157, KNTC1, SKA3, JARID2, SPATA17, INTU, CYP19A1, BIRC5, KITLG, CPNE2, LTBP1, DLGAP5, TMEM97, NPHP1, MMS22L, TOP2A, DNALI1, NAP1L5, TSLP, MCM8, VMA21, DNAAF4, TMEM65, SEMA3D, IGFBP3, MMP3, KPNA2, PALM2AKAP2, RACGAP1, ARHGAP27, OSCP1, PHF19, GINS1, ESPL1, OSBPL10, TCTN2, SPAG5, ID3, RSPO3, EMB, MCM7, RBL1, ITGA6, SGO2, ABCA5, NEK2, CDCA2, CLSPN, CLCF1, PRR5L, TIMP3, RNF144B, APOBEC3B, CCNA2, SELENOF, PTTG1, ZNF93, UHRF1, GPRIN1, MLF1, TMEM14A, GINS3, ZWINT, BRCA1, IDH1, NRAS, TNFRSF1B, NCAPG2, ATAD2, SLC4A4, GAL3ST4, AURKB, UHMK1, UBE2T, EGR2, KIF2C, SHCBP1, DYNC1I1, RECQL4, BLOC1S5, KNSTRN, MTMR12, RCAN1, TREM1, ZNF85, PTPRF, THBD, CAMK2N2, CCDC40, SMIM19, DPCD, EHF, TRIM7, ERG, UBE2C, CDC20, PLK1, STIL, CENPM, CCNF, VGLL3, MKI67, DKK3, MCM6, RTKN2, EDNRB, SLC2A12, RPGR, CCDC102B, KIF20A, GNPTG, OIP5, PPP1R13L, PALMD, TMEM47, E2F1, COMMD10, BMP2, C3AR1, CCNB1, CDT1, PSRC1, RAB40B, ADD3, ZCCHC2, CXCL3, C18orf54, ACADSB, KIF15, CHML, DEGS1, EME1, CACUL1, H2AX, FGF1, CENPA, AGO4, POLD1, MTHFD2, CENPW, LIMS2, CKS1B, IL13RA2, MEX3B, CKAP2L, SYT1, NCAPH, NRM, FANK1, CDC50A, MTDH, STS, TMED7-TICAM2, ATAD1, KNL1, MRPS35, LRRN3, TRIP13, MYEF2, TMEM123, PTGS2, NPTX2, CKS2, TGIF2, DYNC2LI1, TPM3, LMAN2L, OAT, CHAF1A, DNAI4, SLC7A11, OCIAD1, SUV39H2, APOLD1, H2AC6, CCNG1, IQGAP3, JOSD1, GCH1, CDC45, BMP4, SDC1, GNB4, VAMP4, PDE1C, SYNE3, CSPG4, ZNF367, TXNRD1, IL6, TAF9B, NUF2, BATF3, ENDOD1, CENPF, WDR26, CDC25A, CILK1, UBE2S, PIMREG, APOL6, XYLT1, DCUN1D1, SLC7A7, AURKA, DBF4B, TDO2, MCTP1, TEDC1, NCAPD2, PGM2, DTL, STBD1, RAB1A, CHAC1, KIF23, ERCC8, TICAM2, PMAIP1, HMGB2, LPCAT1, TMPO, XRCC3, MEST, GLYR1, ROR1, LIG1, SAMD15, PHGDH, GSAP, CENPI, ADPRH, CYRIA, KIF9, LIN9, PRR11, APBA1, ADM, TOM1L1, ANKRD36, CKAP2, ORC6, KIFC1, VSNL1, ARRB2, CD44, DHFR, CENPU, DDX11, DNAH11, MALL, PRIM1, UBE2B, RFLNB, SLC23A2, CDK6, ENKUR, CDCA8, TGOLN2, HJURP, CAVIN2, TACC3, SPAST, FANCA, TMEM200B, CCDC191, HAUS8, RPRD1B, PRELID3B, MTHFD2L, SGO1, NDUFB5, TTYH3, KCNG1, EPS8L1, CDV3, FRMD6, SLC45A3, HAUS4, RASL11A, NUSAP1, THBS2, CENPK, SYT11, POLE2, PHF11, PBK, PODXL, ADM2, PUS7, IFT46, GABPA, C1QTNF6, NFATC2IP, ARHGAP11A, CSE1L, LRRC2, PAQR4, RAD51AP1, TEDC2, DIAPH3, COL8A1, BUB1B, HLA-DPB1, CCL20, AGPS, S100A10, CHEK1, TNIP3, ANLN, TK1, LRRC20, PRDM1, TRIM59, BCL6B, TIPE1, RFC4, ZNF697, CDKN3, FANCI, CXCL8, PRC1, MCM3, CHMP1B, HELLS, TRIQK, CCND1, MCM2, PUM2, HOXA10, EMILIN2, RMI2, CERS2, TUSC3, MAD2L1, TMEM187, C4orf46, ROBO4, FANCG, FOXL1, TRPC1, KIF22, ASF1B, EXO1, MTFR2, DIXDC1, DNAJC22, ADGRD1, PPIF, CXCL12, MATN2, PSD3, PTBP3, GINS2, NFIL3, TPX2, ADORA2A, PLK4, ECT2, PNRC2, ATL3, EPOP, CIT, PDE5A, FAM110B, CIP2A, KIF18A, CHST14, DDIAS, TSNAXIP1, MCM4, STMN1, PEG10, RUMY1, RFK, BUB1, CTTNBP2NL, BBOF1, TRIM47, KRT15, TXNIP, RUMY2, ANKRD36B, PLSCR4, STMN3

Column: mmc3.xls-miR892_vs_miRCTRL_sign-name
Genes (792): PEAR1, SIGLEC15, ZDHHC18, LMLN, GINS1, BICD2, GALNT10, WWC3, PLEKHB2, ARHGAP31, MMP19, RUMY2, CYB561A3, CIP2A, C2orf81, ROBO4, MRPS35, LRRC73, CCDC40, C18orf54, ENDOD1, IFT74, RECQL4, MMP1, GINS4, ZFYVE21, EFNB1, BOD1, LMO7, INTU, SRGAP3, LRRC15, IBSP, UBE2T, POC1A, EVA1A, HMOX1, LYPD1, RBL1, FOXM1, FBXO5, BCL2A1, SINHCAF, DRC3, PHLDA2, UBE2S, STING1, FAM227A, DDX11, WDR76, PIMREG, TRAF5, KIF23, STIL, DOK6, AFAP1L1, RMDN2, MMGT1, SMPD1, DRAXIN, CACUL1, CDCA2, PHYHIP, PAG1, SPACA9, SUV39H1, ZNF367, PTGES, PRSS12, PLA2G6, OSBPL10, SHMT2, C3orf80, C8orf58, NRG1, DEPDC1B, WDR31, MCM5, TBC1D5, DIRAS3, UBE2L6, FBXW9, PCDH1, EXTL3, TSNAXIP1, XG, ASS1, AVEN, CCDC191, SEMA7A, CLDN1, BRWD3, ABHD14B, CENPE, ATP8B2, BNC1, BSCL2, DMTN, GALNT1, TCF7L1, KIF4A, YPEL5, DBF4, ESCO2, RGS4, E2F1, MNAT1, IGF2BP3, RAB15, SELENON, PDE2A, ECSCR, CDK1, SOCS1, RRM2, MTFR2, KIF14, EDNRA, PITPNB, SEC31B, CHTF18, LRRC40, CCDC149, RUMY1, CENPF, ABCC3, MCM8, SHISA3, CKAP2L, HJURP, DLC1, SULT1A4, PBK, HYOU1, CSPG4, CRYL1, PCDH10, SOX17, GLO1, SH2B3, EFHC1, NAP1L5, TEAD4, FAM168B, FAM187A, CDK19, CFAP263, MED21, THNSL1, SLC7A8, ETFRF1, CRKL, KIF9, DMAC2, PIH1D2, DYNLT2B, RWDD3, CANX, SYT1, CCN4, TEX9, GABPA, SLC1A1, FAM86B1, NME5, TOR4A, TMEM80, PRR11, TGFBR3, COPRS, CKAP2, GJC1, CD93, TNFRSF1B, CYB561, CBL, UBFD1, CHEK1, ATP6V1A, SLC43A2, HYAL2, RAD51AP1, BLTP3A, STAT4, CCDC157, TTK, POLR1F, USP39, ERMP1, PREX1, FAM110B, RPIA, FKBP5, ZNF185, DERA, ZNF599, YWHAZ, CDKN2B, PLAU, KIF20A, CMAS, HAS2, CYB5D2, PCYOX1L, RBM47, MTMR2, PLXNA2, HSPA13, MXD3, TRAPPC6A, C1QBP, ZNF714, CENPH, ARHGAP11A, RTKN2, SENP1, LRRN3, RAB31, TMEM204, KNSTRN, MAPK11, PTPN22, MT1X, KSR1, LIN9, MELK, FAM111B, PODXL, PEX11A, F2RL1, TMEM71, XKR8, KNTC1, BUB1, CCDC13, INO80C, PIERCE1, MZF1, PPDPF, MKI67, KRAS, TUBB6, NPHP1, OIP5, ECT2, GABBR2, ZWILCH, XRCC3, MAMLD1, SKA2, FOXN2, PLK4, SEC31A, ARPIN, FANCG, CNN3, RABL2A, PEG10, CDC20, CDCA3, SSX2IP, MED1, WWTR1, ENKUR, TOE1, BCL6B, STARD8, TNFAIP6, MSN, MOSPD2, CHAF1A, SCAMP1, SLCO2B1, VAMP1, BRD9, H2AC25, LBH, CCND1, RFWD3, FEN1, PDK3, MAGED2, SEC61A1, OAS3, GPATCH11, ACVRL1, EME1, NTAQ1, CDC25A, RNASEH2A, FANCD2, CMTM7, CENPA, KIF15, DHCR24, TMPO, TNFSF15, DTL, HNRNPUL1, OSCP1, TCF19, SLC9A9, DNAH11, CNN2, CDK17, STRADB, FAXDC2, TROAP, SLC29A1, MT1M, CDCA7L, MAD2L1, DNAAF11, LGR4, KRT15, LIAT1, IQGAP3, RAPH1, SAMD14, DCHS1, SLC22A5, ROR1, SEC23A, MASTL, POLR3G, RNF112, TIPE1, CHML, SORBS1, NCEH1, EFNB2, COL10A1, EHD4, DNAI4, TMX3, CENPW, SYNJ2BP, SERPINA9, DLGAP5, KANK2, PAPPA2, MYLK, CCNF, BARD1, TEDC1, ATP2B4, HPRT1, TMEFF2, C1RL, AKR1B1, H4C15, CEP55, RNF128, OSTF1, HELLS, B4GALNT1, MRPS24, KLHL24, PAPPA, FLT1, NDC80, NARS2, EHD3, IDS, NET1, RFC3, NUDT15, LRRC8C, ANLN, CCNB1, ARHGDIB, EMP1, R3HDM1, CNKSR3, CDK2, CENPK, PSRC1, PPL, TSPAN13, ARHGAP22, FGD1, MMS22L, POU2F2, MORN1, FAIM2, AKR1C2, AREL1, SPTLC2, MT1G, S1PR2, TOP2A, NDUFB5, ARPC5, MAP3K3, KIF18B, MAP1B, LAMC2, ETS1, EFCAB12, SPATA17, DBF4B, RASGRP3, CDC25C, PHACTR1, PHACTR2, GAS2L3, DNALI1, AP5M1, PIF1, FAF2, CENPU, FABP4, CFAP69, POLE2, SLC39A8, PKMYT1, CCNA2, MPP1, BBOF1, YWHAH, HHEX, CLMB, LOXL1, UNG, PDXP, KCTD4, CBFB, SLC35D2, GINS2, TCTN2, ARAP3, EFCAB7, FANK1, NUF2, P2RX6, MT1F, DENND6B, FIRRM, DUSP7, TCP11L2, PHF19, RAD54L, AURKA, RAB3D, PSEN1, MRPL48, CYP1B1, PTTG1, PFDN1, EHF, SPAG5, ARMC9, UTP18, HACE1, CFAP44, BBS12, SPC25, ARHGAP29, DNAJC9, APOLD1, SLC25A24, SPDL1, SLC39A10, ARHGAP11B, CDR2L, GTSE1, FGF1, SUCLA2, PLK1, ABR, CCDC28A, AURKB, TIMP3, STK32B, ITPRIPL2, BRCA1, COL15A1, ARSI, NETO2, SERP2, ARL5A, FRMD4A, TRIB2, NCAPG, NUP50, IGFBP5, ITGB3, TNFRSF21, BAIAP2L2, ASPM, CFAP300, CCNE2, TPX2, B3GALNT1, MUC20, GLYATL2, TWSG1, PDCD1LG2, ICMT, KIFC1, TUBA1C, CBX1, PPIL6, LOX, PPP1R3E, KIF1C, KIF22, GPR4, RO60, SKA1, SGO1, TMEM35B, PDGFRB, HDHD2, C11orf71, RAC2, CENPM, TRAK2, CXCL14, IL27RA, ACADSB, RAB36, FCRLB, TRPA1, MCM6, NOTCH1, WSB2, PTK2, PCGF6, UBXN11, AMPD3, HMMR, TYMS, TUBB4B, CLSPN, PXYLP1, SHCBP1, MND1, TMOD2, ATAD1, KLHL2, YPEL4, GFPT1, LRRC8A, RASSF5, KNL1, CKS1B, ERG, CDKN2C, SAMD15, AKR1C1, TIAM1, RPP25L, CKS2, HMGB2, PCLAF, LCA5L, SMARCA1, ENOX2, RPLP0, UHRF1, ADGRD1, ALDH9A1, ARNT2, KCTD12, TRIP13, ZNF487, GGCX, ADCY9, CMKLR1, TRIM59, CFB, INKA1, ADGRL2, CCN2, AAGAB, CXCL5, PAQR4, SYNE2, IRX3, MTA2, PCDHGB2, THBS1, MCM4, ZNF404, CXCL8, PLSCR4, FANCA, RUSC1, CRIM1, TNFRSF9, GDF6, ACCS, CSF2, LACTB2, XRCC6, EPHA5, CABLES2, SLC16A6, SERINC2, TONSL, ASF1B, ADAMTS5, EMB, HYCC1, PRC1, GABPB2, KIF18A, CFAP184, LMNB2, PMAIP1, NCAPG2, KIF2C, NFIL3, ANK3, PSMC3IP, PCDH12, ATP10A, NEIL3, PLEKHG2, ZNF512B, NUSAP1, CDKN3, C11orf24, FBN2, SACK1D, IL7R, NSD2, CREB5, KIAA1549L, CCP110, FAR2, STMN1, TXNRD1, BIRC5, KLF2, NDRG4, ADAMTS12, TEK, ZCWPW1, H2AC19, CCL8, MYBL2, MLKL, ARHGAP19, SLC26A2, FES, MMRN2, ANPEP, PRXL2C, TSHZ2, TK1, BATF3, DDIAS, RAD54B, ZNF85, DDAH1, RFLNB, DIAPH3, SPC24, TNFAIP2, FAM222B, NRGN, CDCA8, RGMB, SLC7A11, COL27A1, CDK6, MYADM, LRRC27, CDH5, FANCI, B9D1, CDT1, LMNB1, APOBEC3B, CTXN1, COXFA4L2, CDC45, SGO2, H2AX, APPL1, AGPAT5, CDC6, LRRC23, DCAF7, KIAA1191, RNF138, DENND3, SLC16A9, PIGZ, RAD51, CLOCK, MYCT1, SLC30A4, TRAIP, KYNU, DEPDC1, DNAH7, NHSL1, FABP5, KCNE4, ETS2, MYBL1, DCTN5, NREP, GFOD1, WNT5A, CHI3L2, GNAI3, MCM2, RPL17-C18orf32, SMAGP, CCDC150, PLEK2, APC, DCN, EPHX1, CAVIN2, LMAN2L, DRC9, KIF11, TTYH3, TUBA1B, CLDND1, NCAPH, FMC1, SLC5A3, KBTBD8, MCM7, DCLK3, NUS1, KCNJ2, CYB5R2, H2BC5, EDN1, CENPN, CIT, UBE2C, DPYSL3, BUB1B, CENPO, ZFAND3, CCDC122, ZWINT, CCNB2, DNAAF8, ACOT8, VANGL1, ZNF365, DIO2, CENPI, WDR62, INCENP, CMTM3, TMEM67, SH3BGR, NRIP3, SKA3, RACGAP1, SLC30A7, TNFRSF19, ABCE1, KCTD20, ALDH1A3, AKR1B10, CES4A, FBXO36, USP54, GPRC5B, SLC20A1, SLC16A13, IL1B, ESPL1, DAZAP2, EXO1, SIM2, CDCA5, ECM2, ERRFI1, H2BC21, IDH2, ISG20, TACC3, ATAD2, NCAPD3, KIF20B, TRIM23, HAUS8, FKBP9, OGN, MTCL3
